Paper: PMC4158946
Source: Rummagene, which extracts columns of genes from supplementary tables. Genes are given as human symbols even where the study used another organism, and not in the table's order.

Column: v1.xml-Table_2-Gene
Genes (8): BDNF, GIPR, HMGA1, HMGCR, MC4R, POMC, SH2B1, TUB
